Paper: PMC12728058
Gene lists read by software from the paper's tables and supplementary files (Rummagene). Names were converted to human gene symbols, whatever the organism studied; row order is not kept.

Column: fphar-16-1708213.nxml-TABLE_3-Protein_name
Genes (13): ANXA7, APOA1, HADH, ANXA5, HADHB, ANXA2, CYB5R1, GSTP1, PLCH2, ANXA4, ANXA6, HADHA, ACAT1

Column: fphar-16-1708213.nxml-TABLE_4-Gene_name
Genes (66): PSMA7, PKP3, SRRM2, RPL27A, CTTN, OAT, CTSC, VASP, KRT10, DBN1, FOLR1, ADSS2, RPS27A, ACLY, HSPH1, GSTK1, RPL14, CAND1, CPSF6, PSAP, OSTC, RPL12, HNRNPC, GSN, FREM2, CPS1, GOT2, RPL4, SF3B6, ACAD9, ATP6V1H, PRPF4, KRT85, CCAR1, MAN2B1, HSPE1, CDK2, SNX5, PSMC1, CTSL, MYO1B, RPL22, HSD17B10, EIF2A, MAPRE1, PSME3, VIL1, GLB1, PTPA, SNRPD3, SNRPD1, PCNA, APEH, H4C1, IGF2BP3, SEPTIN11, SRP68, TRAP1, NUDT21, RPS8, DCXR, PMPCA, CA2, MAGOHB, RPS23, RPL9

Column: DataSheet1.docx-0-Gene_name
Genes (405): EZR, RBMXL1, CLIC4, HNRNPU, PYCR1, NCOA5, TCP1, KHSRP, H2BC26, SSB, MYH11, H2BC9, H1-2, PCBP2, GNAI1, PSPC1, PABPC5, PLEC, ALPG, TUBA4A, RPL36AL, H2BC12, LMNA, QRICH2, HSPA1A, IDH3G, GRPEL1, GNB1, H2AJ, MINDY2, ANKRD1, EIF4A1, SMC5, MATR3, YWHAG, SAFB, NUCLEOLIN, PHB1, RPS4X, UBB, PFN1, ACTN4, H2AC1, YWHAB, DDX17, HNRNPH2, PDHB, ACTG2, POTEJ, CTSC, UBC, HSPA9, HNRNPD, H3-5, DCXR, TUBB4B, RPLP0, BEX5, GNA12, RPL35, H2AC18, FKBP3, RDX, H2AC21, H1-0, RPL29, BAIAP2, SHROOM3, HSPA1B, RETREG2, MYL6, RBMX, HSPB1, FLG2, PABPC1, DHX9, H2BC18, PPP1CA, H2BK1, JUP, HNRNPH3, ATIC, RPS3A, HNRNPA2B1, HSP90AB1, ANXA1, PDIA6, H2AC12, FUS, C8orf34, RPL10A, DARS1, BST2, TUBA3D, RUVBL1, H2BC3, PGK1, DERPC, AHCY, SFSWAP, RPL6, MED1, RPS16, HNRNPA0, PPIA, TTBK1, POTEI, TUBB6, VCP, HBE1, GCA, NPM1, H2AC14, TUBB3, USP54, LDHB, POTEE, ACTA2, EEF1A1, ATP5F1B, ACTG1, DSP, GPI, HP1BP3, LMNTD1, CTTN, RPL4, RPL12, DDX3Y, RPL18A, H2AC4, H2BC12L, HSPA1L, TUBA1C, PKM, ANXA11, HNRNPK, ILF2, NOLC1, SPEG, CTNNA1, FOLR1, KPNB1, HRNR, RPL15, LMNB1, RPL24, LRP2, RPL18, CCT3, PNKP, LMNB2, PA2G4, PPIB, SHC1, RPS14, RPL19, ACTA1, GNB4, ACTR3, EEF1G, PRDX2, RAN, H2AZ1, GNAI2, NCR1, ATP5PO, CCT2, PPL, RPL7, GNAL, YWHAE, TUBA8, RPS25, TOP1, RPL27, ERH, SERPINH1, GNB2, TNC, P4HB, RPS10, CFL1, COL17A1, TUBA1B, SPATA7, RPL36A, RPS18, H2BC5, HMGB1, TRIM28, ATP5F1A, TMEM196, HSP90AA1, ALPL, DDX5, H1-4, HNRNPC, HSPD1, PHB2, H3-7, SARNP, SRSF9, RACK1, HBG2, S100A11, RPS19, H2BC1, TMPO, H3C13, HMGB2, PABPC3, SMPDL3B, VPS37C, CHTOP, ADNP, H1-5, CD59, MDH2, SUB1, H2BC21, TUFM, RPL13, RPS4Y2, PGK2, SND1, H2AC6, SEPTIN14, EEF2, HSP90B1, FEN1, EWSR1, FKBP8, AARS1, PRDX1, HSPA8, GNB3, TPI1, PDIA4, LRRC59, SEPTIN6, HNRNPR, GNAT3, H2BC17, LDHA, MYO1C, HNRNPM, MYL6B, H2AC7, G3BP2, PKP2, GFAP, H2AC25, RPL23, HBD, H1-6, SRSF1, HBG1, TUBB2A, DDX3X, TFG, NASP, ESPL1, CCT5, CDC42, HBA1, EIF4A2, DLAT, ALDOA, H2AC20, ACTB, RPS8, UBA52, RPS20, RPS3, PTPRG, CCT8, HNRNPF, GNAS, NLRC4, TUBB2B, RPS7, MYH14, PSMD2, ACTR3B, HMGA1, RBM14, PDCD6, HNRNPAB, RPS29, H2BC13, GNAI3, PABPC1L, SEPTIN7, CCT6A, RPS6, SCN10A, USP24, NONO, GNAT2, TUBB, RPS26, RALY, RPS13, CS, H1-1, H2BC15, MCM7, RPL31, YWHAZ, ENO1, PYCR2, IGF2BP3, FBLL1, GAPDH, CCDC93, TECTA, ACTN1, ALPP, FBL, TUBA3C, TUBA3E, HSPA5, SEPTIN11, RPS9, HBB, H3C1, SEPTIN2, PRSS2, PCBP1, CSE1L, H1-3, RPS2, SFPQ, RPSA, MAP9, H4C1, RPS27A, GNA13, HNRNPA1, TKT, FLNB, NUMA1, BANF1, KHDRBS1, PARP1, MS4A10, H2AZ2, GSN, PDIA3, MRPS15, HNRNPDL, EEF1D, DSG1, H2BC14, RPL13A, CCT6B, SRSF3, ZNF302, RPL9, CLTC, DNAH3, ELAVL1, H3-4, HMGB3, AHNAK, H2AC11, S100A10, IGF2BP1, PRSS3, RPS23, TAF15, ETFA, PRSS1, CYCS, SAFB2, MYH9, SLC2A1, ALPI, LGALS3, H2AX, RPL14, RPL27A, SLC25A5, YARS1, DCD, UNC79, H3-3A, RPL7A, MAP4, H2BC10, RPL17, PSMB6, FLNA, SEPTIN8, ILF3, SYNCRIP, RPL8, GNAT1, H2BC11, GNAO1, ACTC1, SEPTIN9, TUBA1A, EEF1A2
